Paper: PMC10142372
Source: Rummagene, which extracts columns of genes from supplementary tables. Genes are given as human symbols even where the study used another organism, and not in the table's order.

Column: viruses-15-00974.nxml--Gene
Caption: Tokyo, Japan. The resulting cDNA was used for quantitative real-time PCR with specific primers (**Table 2**)  Primers used for qRT-PCRJEV EBAKBAXIRF3IRF7TLR7TRANSRIG-1TNFIFNαIL-1βIL-6GSDMDNLRP3Caspase-1Caspase-3Caspase-8GAPDH
Genes (10): BAK1, BAX, GAPDH, GSDMD, IL6, IRF3, IRF7, NLRP3, TLR7, TNF
